Paper: PMC9293987
Gene lists read by software from the paper's tables and supplementary files (Rummagene). Names were converted to human gene symbols, whatever the organism studied; row order is not kept.

Column: 41598_2022_16158_MOESM2_ESM.xlsx-Table_S6-List_of_significantly_differentially_expressed_genes_between_clusters_2_and_3
Caption: between cluster 2 (non-activated fibroblasts) and all other clusters can be found in Tables **S5**  Supplementary Information 2
Genes (1072): A1BG AAK1 ABCC3 ABHD14B ABRACL ACAA2 ACAT2 ACOT7 ACTA2 ACTB ACTG1 ACTN1 ADAM12 ADAMTS1 ADAMTS5 ADCY6 ADD3 ADIRF ADM ADRB2 AFAP1 AFF3 AGA AGGF1 AHI1 AHNAK2 AHR AIMP1 AIMP2 AJUBA AK4 AKAP12 AKR1B1 AKR1B10 AKR1C1 AKR1C2 AKR1C3 ALCAM ALDH1A3 ALDH1L2 ALDH3A2 ALKBH2 ALPK2 ALPL AMD1 AMIGO2 ANGPT1 ANK3 ANKRD1 ANTXR1 ANXA1 ANXA3 ANXA5 ANXA6 AP1S2 APEX1 APOA1 APOLD1 APP ARG2 ARHGAP18 ARHGAP29 ARHGAP35 ARHGDIA ARHGDIB ARHGEF10 ARHGEF28 ARHGEF40 ARL14EP ARPC1A ARPC1B ARPC5L ASB1 ASPH ASPHD1 ATF3 ATF5 ATG101 ATL1 ATP13A3 ATP1A1 ATP1B1 ATP2B1 ATP2B4 ATP6V1A ATP6V1D ATP8B1 AXL B3GALNT1 B3GALT6 B4GALT1 B4GALT2 BACE2 BASP1 BCAS2 BCL2L1 BDH2 BDNF BEND7 BEX1 BEX2 BHLHE41 BHMT2 BICC1 BIRC2 BLVRA BMERB1 BMP4 BMP6 BNIP3 BOLA3 BPGM BRI3 BST2 BTG1 BTG3 C10orf88 C11orf68 C11orf91 C12orf75 C15orf61 C1GALT1 C1R C1S C1orf198 C8orf76 C8orf88 CACNG8 CADM1 CALCRL CALU CAMK2D CAMK2N1 CAMTA2 CAP1 CAPG CAPRIN1 CARD19 CARHSP1 CASP3 CASP4 CAST CAVIN2 CCDC122 CCDC144A CCDC59 CCDC68 CCK CCL2 CCN1 CCN2 CCN3 CCNH CCT5 CD163L1 CD200 CD24 CD55 CD58 CDC37 CDC42EP1 CDC42EP2 CDC42EP3 CDH11 CDH2 CDH5 CDH8 CDK5RAP2 CDKN2A CDV3 CEBPB CEBPG CELF2 CEMIP CEP164 CFAP97 CFH CHCHD10 CHI3L1 CHIC2 CHKA CHML CHST7 CITED2 CITED4 CLCF1 CLDN11 CLEC11A CLEC2B CMBL CMC1 CMC2 CMKLR2 CMSS1 CMTM6 CNBP CNIH3 CNIH4 CNN2 COA4 COBLL1 COL12A1 COL13A1 COL1A1 COL1A2 COL3A1 COL4A4 COL4A5 COL6A1 COL6A3 COL8A1 COLEC12 COMMD6 COMMD7 COPA COX7A1 COXFA4L2 CPE CPEB2 CPEB4 CRABP2 CREB3L1 CREG1 CRIM1 CRISPLD1 CRLF1 CROT CRTAP CRYAB CRYBG1 CSGALNACT2 CSRP1 CSTA CTBP2 CTHRC1 CTNNBIP1 CTPS1 CTSB CTSC CTSD CXCL12 CYB5A CYBRD1 CYCS CYP1B1 CYSTM1 DAAM1 DBI DBN1 DBNDD2 DCBLD2 DCN DCPH1 DCTN1 DDAH1 DDAH2 DDIT3 DDX10 DDX21 DDX39B DDX5 DEPP1 DHRSX DIAPH3 DKK3 DLC1 DLG1 DMD DNAJB4 DNAJC15 DOCK7 DOHH DOK1 DPP4 DPYSL3 DR1 DRAM1 DRAXIN DSEL DSP DTNA DUSP1 DUSP10 DUSP14 DYRK3 E2F7 EBF1 EBF2 EBNA1BP2 ECSCR EDIL3 EDN1 EEF1A1 EEF1E1 EFEMP1 EFHD1 EFHD2 EGFLAM EIF1 EIF1AX EIF1B EIF2AK4 EIF2S1 EIF3J EIF4B EIF5 EIF5A ELF1 ELN ELOVL1 ELOVL6 EMB EMC6 EMILIN1 ENC1 ENG ENOX1 EPB41L3 EPG5 EPHA2 EPHB1 EPHX1 ERVK3-1 ETHE1 EVA1B EWSR1 EXOSC8 EXT1 F2R FAABTP FADS1 FADS3 FAM114A1 FAM162A FAM162B FAM174C FAM20C FAM216A FAM241A FAM43A FAT1 FBLN2 FBXO17 FBXO2 FBXO32 FBXO9 FEZ1 FGD4 FGF2 FGF7 FGFR1 FH FHL1 FHL2 FHOD3 FJX1 FKBP1A FKBP4 FKBP9 FLRT2 FLYWCH1 FNDC1 FNDC4 FOSL1 FOXC2 FOXN3 FOXS1 FRMD4A FRMD6 FRMPD4 FRS2 FSCN1 FST FSTL1 FUCA1 FUT8 FYN FYRD1 FZD8 G0S2 G6PD GADD45A GALNT10 GALNT2 GALNT5 GAPDH GAS6 GBE1 GBP1 GDF15 GDF6 GFOD1 GFPT2 GGCT GGH GHITM GJA1 GLIPR1 GLRX2 GLRX5 GNAI1 GNAI2 GNG11 GNG12 GNPNAT1 GOLPH3 GOT1 GPATCH4 GPER1 GPNMB GPX4 GRAMD2B GREM1 GRPEL1 GSN GSR GSTO1 GTF2A1 GTF2I GTF3C6 GULP1 GYPC H1-0 H1-10 H2AJ H4C8 HAND2 HAPLN1 HBEGF HCFC1R1 HDAC9 HDDC3 HDLBP HEBP1 HEG1 HHIP HLX HMCN1 HMGA2 HMGB2 HMGN1 HMOX2 HNRNPA1 HOXC8 HOXC9 HPS5 HSDL2 HSPA13 HSPA1A HSPA5 HSPA9 HSPB2 HSPB6 HSPG2 HYAL2 HYI ID1 ID2 IDH1 IFI16 IFI30 IFITM2 IFNAR2 IFRD1 IGF2BP1 IGFBP3 IGFBP6 IGFBP7 IL17RA IL1A IL1B IL1R1 IL32 IL6 IL6ST INHBA INKA2 INPP4B INTS12 IRF2BP2 IRF2BPL ITGA11 ITGA2 ITGA4 ITGB8 ITGBL1 ITM2B JADE1 JAG1 JDP2 JUNB KANK2 KAZN KCNE4 KCNJ2 KCNK6 KCNMA1 KCNMB4 KCTD12 KCTD16 KDELR1 KDM1A KDR KHDRBS1 KHDRBS3 KIF26B KITLG KLF2 KNSTRN KRABD1 KRT10 KRT18 KRT7 LACC1 LAMA2 LAMA4 LAMB1 LARP4 LARP6 LBH LGALS1 LGALS3 LGALS3BP LGMN LIMA1 LIMCH1 LIMS2 LLPH LMCD1 LOXL2 LOXL3 LPAR1 LPCAT2 LPXN LRP1 LRP10 LRRC32 LTAP1 LTBP2 LTC4S LUM LURAP1L LXN LY6K LY96 LYAR LYPD1 MAD2L1BP MAGED1 MAGI2 MAGOH MAML2 MAN1A1 MAN2A1 MAP1A MAP1LC3B MAP2K3 MAP3K20 MARCKSL1 MAT2B MBP MCAM MCC MDFIC ME1 ME2 MECOM MED13L MEDAG MEIS3 MEOX2 METAP2 METTL5 MFAP2 MFAP3L MFAP4 MFAP5 MFGE8 MGARP MGAT4B MGLL MGP MIGA1 MMP1 MMP14 MMP16 MMP2 MOK MOV10L1 MPC1 MPLKIP MPST MPZL1 MRC2 MRPL36 MRPL41 MRPS17 MRPS18C MRPS2 MSC MSN MT-ND6 MT1E MT1F MT1M MT1X MT2A MTLN MVP MXD4 MXRA8 MYADM MYC MYH10 MYH9 MYO1B NALCN NANOS1 NANS NBL1 NCEH1 NCK2 NCOR2 NDUFA12 NDUFAF2 NDUFAF4 NDUFB4 NDUFC2 NEDD4 NEDD9 NEGR1 NEK7 NELFE NES NETO2 NEXN NFASC NFIL3 NFIX NFKBIA NGF NHERF2 NIBAN1 NIFK NINJ1 NMB NOAZFP NOP10 NOP16 NOP2 NOVA1 NPAS1 NPR3 NPTX1 NR3C1 NRCAM NRG1 NRP2 NRXN3 NT5C2 NT5DC1 NTF3 NTMT1 NTN4 NUCLEOLIN NUPR1 NXPH4 OAF OCIAD2 ODC1 ODF2L OLFML3 ORAI1 ORMDL1 OSER1 OXCT1 PA2G4 PALM2AKAP2 PALMD PAM16 PAPPA PAPSS1 PARP4 PAWR PBX1 PCDH17 PCYOX1 PDE1C PDE5A PDGFA PDIA3 PDIA5 PDLIM3 PDLIM4 PDLIM5 PDLIM7 PEBP1 PEG10 PERP PET100 PFN1 PGD PGRMC1 PHF3 PHGDH PHLDA1 PHLDB2 PID1 PIEZO2 PIK3R1 PIP4P1 PIR PKIA PKM PKP2 PKP4 PLAC9 PLAGL1 PLAT PLAUR PLCB1 PLCB4 PLEC PLEKHA5 PLEKHH2 PLEKHO1 PLIN2 PLOD2 PLPP1 PLPP4 PLSCR4 PLXDC2 PLXNA4 PMAIP1 PON2 POPDC3 PORCN POU2F2 PPFIBP1 PPIB PPM1B PPME1 PPP1R14A PPP1R15A PPP2R5A PPP3CC PQBP1 PRAG1 PRELID3A PRELID3B PREPL PRICKLE1 PRKAG2 PRKCA PRKG1 PROCR PRR15 PRRG1 PRRX1 PRSS3 PRXL2A PSMB7 PSMD8 PSME2 PTGFRN PTGIR PTGR1 PTOV1 PTX3 PVR PXDC1 PXDN PXK PYCARD PYCR1 PYURF RAB13 RAB21 RAB31 RAB32 RAB33A RAB38 RABGGTB RAC2 RACK1 RAD23A RAI14 RALA RAPH1 RARRES2 RASA2 RBM28 RBM3 RBMX RBP1 RCAN1 RCAN2 RCN3 RDH14 RECK RESF1 REXO2 RFK RGMB RGS10 RGS20 RGS3 RGS4 RGS5 RHEB RHOB RHOBTB3 RHOJ RIN3 RLIG1 RND3 RNF13 RNF6 ROCK2 RPF2 RPL3 RPL36AL RPL7L1 RPP25 RPP25L RPS4Y1 RRP15 RRS1 RSL1D1 RTL8A RTN4 RUSC2 S100A10 S100A13 S100A16 S100A4 S100A6 SAMD12 SAV1 SC5D SCD SCN3A SCN9A SCO1 SCP2 SDC2 SDC3 SEC31A SECTM1 SEPHS2 SEPTIN10 SERPINB8 SERPINE1 SERPINE2 SERPINF1 SERPINH1 SERTAD1 SERTAD4 SEZ6L2 SFRP1 SFRP4 SFXN4 SGTB SH3BGR SH3D19 SH3PXD2A SH3PXD2B SH3RF1 SHOC2 SHOX2 SHTN1 SIM2 SKIC8 SLC12A2 SLC14A1 SLC16A7 SLC1A5 SLC20A1 SLC25A37 SLC25A4 SLC25A6 SLC2A3 SLC2A4RG SLC39A10 SLC39A14 SLC44A1 SLC44A2 SLC4A7 SLC6A6 SLC7A1 SLC7A5 SLC8A1 SLFN5 SLIT2 SLTM SLX9 SMAD6 SMC5 SMIM12 SMIM13 SMURF2 SMYD3 SNAPC1 SNCA SNRPD1 SNTB1 SNU13 SOD2 SOD3 SOX17 SOX4 SOX9 SPARC SPATC1L SPEN SPHK1 SPINT2 SPIRE1 SPRY2 SPX SQSTM1 SRGAP1 SRI SRPX SRSF3 SRSF5 SSB SSBP3 SSBP4 SSPN SSR2 STAC STC2 STEAP1 STK17B STK38L STOM STX10 SUGCT SULF1 SURF2 SVEP1 SVIP SWAP70 SYNE1 SYNE2 SYNJ2 SYNPO SYNPO2 TAB3 TAC1 TAF12 TAGLN2 TALDO1 TANC1 TAX1BP3 TBX2 TCF21 TCF25 TCF4 TCF7L2 TDG TENT5A TFPI TFPI2 TFPT TGFB2 TGFBI TGFBR2 TGIF1 TGM2 TGS1 THBS2 TIGAR TIMM17A TIMM8A TIMM9 TIMP1 TIMP2 TIMP3 TINAGL1 TKT TLE4 TM4SF1 TMEM11 TMEM115 TMEM132A TMEM160 TMEM200A TMEM255B TMEM256 TMEM267 TMEM38B TMEM45A TMEM47 TMEM70 TMEM87B TMSB4X TMTC4 TMX4 TNFAIP6 TNFRSF11B TNFRSF12A TNS3 TOLLIP TOX2 TP53I3 TPD52L1 TPM4 TPST1 TRA2B TRAM1 TRIAP1 TRIB3 TRPS1 TSC22D3 TSLP TSSC4 TST TTC3 TTYH3 TUBA1A TUBB2A TUBB3 TUBB6 TXNDC12 TXNDC5 TXNDC9 UAP1 UBASH3B UBE2G1 UGCG UHMK1 UNC5B UPF3A UPP1 UQCC3 UQCC5 USP1 UTP25 VAMP5 VAT1 VCAN VGLL3 VIM VPS13A WASF1 WASHC3 WBP4 WDR74 WNT5B WTIP WWTR1 XKR6 YDJC YIF1B YPEL3 YRDC YWHAH ZBED11 ZBTB20 ZBTB21 ZBTB38 ZCCHC24 ZFHX3 ZFHX4 ZFPM1 ZFPM2 ZNF580 ZNF593 ZNF770 ZNF787

Column: 41598_2022_16158_MOESM2_ESM.xlsx-Table_S9-List_of_significantly_differentially_expressed_genes_between_clusters_2_and_6
Caption: between cluster 2 (non-activated fibroblasts) and all other clusters can be found in Tables **S5**  Supplementary Information 2
Genes (1330): AAK1 AATF ABCA8 ABCC3 ACAA2 ACADVL ACAP2 ACAT2 ACKR3 ACTA2 ACTB ACTG1 ACTN1 ACTN4 ACTR3 ACYP2 ADAM12 ADAMTS1 ADAMTS5 ADCY6 ADD1 ADD3 ADGRL4 ADIRF ADORA2B AEBP1 AFAP1 AFF3 AGL AHI1 AHNAK2 AHR AIMP1 AIMP2 AKAP12 AKIRIN1 AKR1A1 AKR1B10 AKR1C1 AKR1C2 AKR1C3 AKT3 ALCAM ALDH2 ALDH3A2 ALKBH3 AMD1 AMIGO2 ANGPTL4 ANK3 ANKRD1 ANPEP ANTXR1 ANXA1 ANXA11 ANXA2 ANXA6 AOPEP APCDD1L APEX1 APOA1 APOOL AQP5 ARF5 ARHGAP18 ARHGAP22 ARHGAP35 ARHGAP5 ARHGDIB ARHGEF28 ARHGEF40 ARID5B ARIH1 ARL14EP ARL16 ARPC1A ARPC1B ARPC2 ARPC5L ASB1 ATE1 ATF3 ATF6 ATG101 ATG5 ATP10D ATP13A2 ATP13A3 ATP1A1 ATP1B1 ATP2B1 ATP2B4 ATP5F1A ATP6V0B ATP6V0C ATP6V1C1 ATP6V1D AVEN AVPI1 AXL B2M B3GALT6 B4GALT1 BAG2 BAG3 BAG5 BANF1 BASP1 BCAS2 BCCIP BCL10 BDH2 BDNF BEND7 BEX1 BEX2 BEX3 BIN1 BIRC2 BLVRB BMI1 BMP4 BMP6 BNC2 BNIP3 BOD1 BOD1L1 BOK BOLA1 BPGM BRD4 BTG1 BTG3 BUD23 C10orf88 C11orf68 C15orf61 C18orf21 C1GALT1 C1orf54 C7orf25 C8orf33 C8orf76 C8orf88 CA12 CACNG8 CALD1 CALM1 CAMK2N1 CAMSAP2 CAMTA2 CANX CAP1 CAPN1 CAPRIN1 CAPZB CARD19 CARHSP1 CASP3 CAST CAT CAVIN2 CBL CBR1 CBR3 CBY1 CCDC102B CCDC12 CCDC144A CCDC171 CCDC47 CCDC59 CCDC92 CCK CCL2 CCN3 CCND1 CCNH CCPG1 CCSER2 CCT5 CD151 CD55 CD59 CD9 CD99 CDC37 CDC42EP1 CDC42EP2 CDC42EP3 CDC42EP5 CDH11 CDH4 CDH5 CDH6 CDK13 CDK14 CDK5 CDK5RAP2 CDKN1A CDV3 CDYL CEBPB CEBPG CEP164 CEP57 CERT1 CFAP36 CFAP97 CFH CGRRF1 CHCHD3 CHCHD4 CHCHD5 CHD1 CHD2 CHEK1 CHI3L1 CHIC2 CHKA CHM CHML CHMP2A CHST7 CIAO2B CISD2 CITED2 CLCN3 CLDN11 CLIC1 CLIP4 CLMP CMC1 CMC2 CMKLR2 CMSS1 CMTM6 CNBP CNIH1 CNIH4 CNN2 CNN3 CNOT12 COA4 COL13A1 COL14A1 COL18A1 COL1A1 COL1A2 COL3A1 COL4A1 COL4A2 COL6A3 COMMD6 COMTD1 COPA COPB2 COPS2 CORO1B COXFA4L2 CPE CPEB2 CPEB4 CPSF4 CPT1A CRIM1 CRIP2 CRLF1 CROT CRYBG1 CSGALNACT2 CSNK1G3 CSNK2A2 CSRP1 CTHRC1 CTNNA1 CTNNBIP1 CTPS1 CTSC CUX1 CWC27 CXCL12 CYB5A CYBRD1 CYCS CYP1B1 CYSTM1 CYTH2 DAAM1 DALRD3 DBI DBN1 DBNDD2 DCAF10 DCAF13 DCBLD2 DCTN1 DCTN2 DDAH1 DDAH2 DDB1 DDIT3 DDX10 DDX21 DDX39B DDX5 DEK DENND2B DENR DEPP1 DERL1 DERL2 DGKE DHRSX DHX36 DIAPH3 DIMT1 DKK1 DLC1 DNAJA3 DNAJB14 DNAJB4 DNAJB9 DNAJC1 DNAJC9 DOHH DOK1 DPH3 DPP9 DPYSL2 DPYSL3 DR1 DRAXIN DSEL DSP DTD1 DTNA DUSP1 DUSP14 DYNC2H1 DYRK2 DYRK3 DYSF E2F7 EBAG9 EBF2 ECE1 ECSCR EDIL3 EDN1 EEA1 EEF1A1 EEF1E1 EFNB1 EHBP1L1 EIF1 EIF1AX EIF1B EIF2AK4 EIF2S1 EIF2S2 EIF3J EIF4A1 EIF4B EIF5 ELF1 ELN ELOVL5 ELOVL6 EMC6 EMC8 EMILIN1 EMP3 ENC1 ENDOD1 ENG ENOPH1 ENY2 EPAS1 EPHA2 EPHB1 EPHX1 ERBIN ERCC6 ERVK3-1 ESF1 ESYT1 ETNK1 ETS1 EVA1B EVL EWSR1 EXOSC6 F2R FAABTP FABP5 FAM107B FAM110B FAM114A1 FAM120AOS FAM133B FAM13B FAM13C FAM168B FAM177A1 FAM204A FAM20C FAM216A FAM43A FAM89B FAT1 FBLIM1 FBN2 FBXO32 FBXO9 FDFT1 FDX1 FEZ1 FGF2 FHL2 FHL3 FHOD3 FIBIN FJX1 FKBP1A FKBP4 FLNA FLYWCH1 FMC1 FNBP4 FNTA FOSL1 FOXD1 FOXK2 FOXS1 FRMD4A FRMD6 FSCN1 FST FUBP1 FYRD1 FYTTD1 FZD8 G6PD GADD45A GALNT10 GALNT2 GALNT5 GALNT7 GAPDH GART GAS6 GBE1 GBP1 GDF15 GDI2 GDNF GFM2 GFPT1 GGCT GHITM GJA1 GLIPR1 GLIPR2 GLMP GLRX2 GMPR GNAI1 GNAI2 GNG10 GNL2 GNL3L GNPNAT1 GOLGA4 GOLM1 GOLPH3 GOT1 GPATCH4 GPATCH8 GPBP1L1 GPER1 GPNMB GPR176 GPX3 GPX4 GRAMD2B GRPEL1 GSN GSTM3 GSTO1 GTF2I GTPBP2 H2AJ H2AX H3-3A H4C8 HBEGF HCCS HDAC7 HDAC9 HDDC3 HDGFL3 HDLBP HES4 HES6 HHIP HIF1A HK1 HLTF HLX HMCN1 HMGB2 HMGN3 HMOX1 HNMT HNRNPA1 HNRNPA2B1 HNRNPA3 HNRNPDL HPF1 HPS5 HSP90B1 HSPA13 HSPA1A HSPA5 HSPA8 HSPA9 HSPB1 HSPD1 HSPG2 HYAL2 HYI HYOU1 IAH1 ID1 IDH1 IDI1 IFI16 IFI6 IFITM10 IFITM2 IFITM3 IFRD1 IGF2BP1 IGF2BP2 IGF2BP3 IGFBP3 IGFBP5 IGFBP6 IK IL1R1 IL6ST ILF3 ILK ILKAP INF2 INKA2 INPP4B IRAG1 IRF1 IRF2BP2 IRF2BPL IRF9 IRS2 ISCU ITGA10 ITGA2 ITGA5 ITGB5 ITGB8 ITM2B ITM2C JAGN1 JMJD1C JUNB KANK2 KAZN KCNJ2 KCNK6 KCNMA1 KCTD12 KCTD16 KDELR1 KDELR3 KDM1A KHDRBS1 KITLG KLF4 KLF9 KNSTRN KRR1 KRT10 KRT7 LACC1 LACTB LAMA4 LAMB1 LAMP3 LANCL2 LARP4 LARP6 LASP1 LBH LDHA LDLR LGALS1 LGALS3BP LIMA1 LIN7C LLPH LMCD1 LMNA LMO7 LMOD1 LOXL1 LOXL3 LPAR1 LPCAT2 LRP5 LRRC17 LRRFIP1 LSM8 LTAP1 LTBP2 LTBP3 LURAP1L LY6K LY96 LYAR LYPLAL1 MAD2L1BP MAFF MAFG MAGED1 MAGED2 MAGI2 MAGOH MAIP1 MAML2 MAN2A1 MAP1A MAP1LC3B MAP2K2 MAP4 MAP4K4 MAPK3 MAPK6 MARCKSL1 MBD1 MBD2 MBD4 MCAT MCC MCFD2 MDH1 MDK MDM2 ME1 ME2 MED13L MEGF9 METAP2 METRNL METTL5 METTL6 MFAP2 MFAP5 MGARP MGAT1 MGAT4B MGLL MGP MGST3 MIA2 MICAL1 MICALL1 MID1IP1 MIGA1 MIMS1 MKNK2 MLPH MMP1 MMP14 MMP2 MNAT1 MOB4 MOK MOSMO MOSPD1 MPC1 MPG MPLKIP MPRIP MPZL1 MRC2 MRFAP1 MRFAP1L1 MRPL21 MRPL23 MRPL24 MRPL36 MRPL41 MRPL47 MRPL52 MRPL55 MRPS10 MRPS17 MRPS31 MRPS33 MRPS5 MSC MSN MT1E MT1X MT2A MTDH MTFR1 MTHFD2L MTMR6 MTO1 MTRES1 MVP MXD1 MXD4 MXRA8 MYADM MYC MYEF2 MYH10 MYH9 MYL6 MYL9 MYLK MYO10 MYO1E MYO5A NAA50 NANOS1 NAPG NDFIP2 NDRG3 NDUFA12 NDUFAF2 NDUFAF3 NDUFAF4 NDUFAF8 NDUFB3 NDUFB4 NDUFC2 NDUFS5 NEDD9 NEGR1 NEK7 NELFE NES NFE2L1 NFIL3 NFIX NGF NIBAN1 NIBAN2 NIFK NKAP NMB NME3 NME4 NOP10 NOP16 NPAS1 NPC2 NPTX1 NR3C1 NRBF2 NRCAM NRG1 NRP2 NSD3 NT5C3A NT5DC1 NT5E NTAN1 NTMT1 NTN4 NUCLEOLIN NUDCD2 NUMA1 NUP58 OARD1 OAT OAZ2 OCIAD2 ODC1 ORAI1 ORMDL1 OSER1 OST4 OSTM1 OTUD4 OXSM P4HA2 PA2G4 PAF1 PAFAH1B3 PAICS PALM2AKAP2 PALMD PAM16 PANK3 PAPPA PAPSS1 PARP4 PBX1 PCDH10 PCDH17 PCNX4 PCOLCE PCYOX1 PDE1C PDE5A PDGFRA PDGFRB PDK2 PDLIM7 PDS5A PDZD8 PEA15 PEAK1 PEBP1 PEG10 PEX13 PFDN2 PFKP PFN1 PGD PGRMC1 PHACTR2 PHB2 PHF19 PHGDH PHLDA1 PHLDA3 PHLDB1 PHLDB2 PKM PKNOX1 PKP2 PKP4 PLA2G12A PLAT PLCB1 PLCD3 PLEC PLEKHO1 PLIN2 PLIN3 PLK2 PLOD2 PLP2 PLPP1 PLPP3 PLSCR4 PMAIP1 PMS1 PNO1 PNRC1 POLD4 POLK POLR1F POP7 POR POSTN PPIA PPIB PPIL6 PPME1 PPP1R14A PPP1R15A PPP1R7 PPP1R8 PPP3CC PPP4R3A PPP4R3B PQBP1 PRDX1 PRELID3A PRELID3B PREPL PREX1 PRKCA PRKCE PRKG1 PROCR PRR7 PRRG1 PRRX1 PRSS23 PRSS3 PRUNE2 PSIP1 PSMB1 PSMB7 PSMD2 PSME2 PTAR1 PTBP3 PTGIR PTGIS PTGR1 PTMA PTN PTOV1 PTP4A2 PTRH2 PTX3 PVR PXDC1 PYCARD PYCR1 PYURF RAB11B RAB11FIP2 RAB13 RAB21 RAB31 RAB32 RAB33A RABGEF1 RABGGTB RAC2 RACK1 RAPH1 RARA RASA1 RASA2 RASSF8 RBBP6 RBCK1 RBM12B RBM18 RBM28 RBM3 RBM8A RBMX RCAN1 RCN3 RDH14 RECK RESF1 REV3L RFK RGMB RGS10 RGS20 RGS3 RGS4 RGS5 RHBDF1 RHEB RHOBTB3 RHOJ RILPL2 RIMOC1 RIN3 RIOK3 RLIG1 RND3 RNF213 RNF24 RNF41 RNF6 RNF8 RNGTT RP9 RPF2 RPL26L1 RPL3 RPL36AL RPL7L1 RPP25 RPP25L RPP38 RPS4X RRAGC RRN3 RRP15 RRP1B RRS1 RSL1D1 RSRC1 RTCB RTKN2 RTL8A RTN4 RUNX1 RUSC2 RWDD4 S100A13 S100A16 S100A6 SART3 SAT1 SCG5 SCN9A SCO1 SCO2 SCP2 SDCBP SDE2 SEC13 SEC14L1 SEH1L SEL1L SELENOW SEMA3C SEMA5A SENP6 SEPHS2 SEPTIN10 SEPTIN9 SERF2 SERP1 SERPINB8 SERPINE2 SERPINH1 SERTAD1 SESN3 SET SEZ6L2 SFPQ SFRP4 SFXN4 SGK1 SGMS1 SGMS2 SGTB SH2D4A SH3BGR SH3BGRL3 SH3PXD2B SH3RF1 SHC3 SHOC2 SIKE1 SIPA1L1 SKIC8 SLC12A2 SLC14A1 SLC16A1 SLC16A3 SLC20A1 SLC25A1 SLC25A19 SLC25A33 SLC25A4 SLC2A4RG SLC30A1 SLC31A1 SLC38A1 SLC39A14 SLC3A2 SLC40A1 SLC44A1 SLC4A1AP SLC4A7 SLC6A6 SLC7A1 SLC7A11 SLFN5 SLIRP SLIT3 SLTM SLU7 SLX9 SMARCA1 SMARCA2 SMARCA5 SMARCD3 SMC4 SMC5 SMG1 SMIM10L1 SMIM13 SMIM15 SMIM19 SMURF2 SNAPC1 SNCG SNRNP35 SNRPA SNRPA1 SNRPD1 SNRPN SNTB1 SNU13 SNX2 SOCS5 SON SORBS2 SOX17 SOX4 SPARC SPART SPEG SPEN SPHK1 SPIRE1 SPOCK1 SPRY2 SPTAN1 SPX SQOR SREK1 SRFBP1 SRGAP1 SRI SRPX SRSF11 SRSF2 SRSF3 SRSF7 SSR2 STAC STC2 STING1 STK16 STK17B STK38L STK4 STMN1 STX10 SUCLG2 SUGCT SURF2 SVBP SVIL SVIP SWAP70 SYNE1 SYNJ2 SYNPO SYT1 TAC1 TAF11 TAF12 TAGLN TAGLN2 TALDO1 TANC1 TATDN3 TAX1BP3 TBC1D23 TCEA1 TCF21 TCF25 TCF4 TDG TENT5A TGFB1 TGFB1I1 TGFB2 TGFBI TGFBR2 TGIF1 TGM2 TGS1 THAP2 THBS2 TIFA TIGAR TIMCC TIMM10 TIMM17A TIMM17B TIMM8A TIMM9 TIMP1 TIPARP TKT TLCD2 TLN1 TM4SF1 TMEM115 TMEM131 TMEM14A TMEM150A TMEM158 TMEM160 TMEM165 TMEM171 TMEM200A TMEM256 TMEM267 TMEM35A TMEM38B TMEM41B TMEM47 TMEM65 TMEM70 TMEM87B TMSB10 TMSB4X TMTC4 TNFAIP6 TNFRSF10B TNFRSF10D TNFRSF11B TNFRSF12A TNS1 TNS3 TOLLIP TOMM20 TP53I3 TP53RK TPGS2 TPM1 TPM2 TPM3 TPM4 TPST1 TPST2 TPX2 TRA2B TRAF5 TRAM1 TRAPPC1 TRAPPC3 TRAPPC6B TRIAP1 TRIB2 TRIB3 TRIM25 TRIM56 TRIOBP TRPV2 TSLP TSN TSPAN5 TSPO TSSC4 TTC14 TUBA1A TUBA4A TUBB3 TUBE1 TWF2 TXNDC12 TXNDC5 TXNDC9 TXNIP UACA UAP1 UBA1 UBASH3B UBE2I UBE2K UBE2M UBE2V2 UBE3A UBL3 UBQLN1 UGCG UNC5B UPF2 UQCC2 UQCC5 USP1 USP46 USP9Y UTP3 VAMP5 VASP VCAN VCL VCP VEGFA VEGFC VEPH1 VGLL3 VIM VIPR1 VMP1 VPS26A VPS29 VPS37A VPS41 WAC WAPL WASF1 WASHC3 WBP4 WDR43 WDR74 WNT5B WWTR1 XPOT XRCC6 YBX3 YDJC YPEL3 YRDC YWHAG YWHAQ ZBED11 ZBTB21 ZBTB38 ZC3H15 ZC3H6 ZCCHC17 ZCCHC24 ZDHHC21 ZDHHC6 ZFP36L2 ZFPM1 ZMYND19 ZNF146 ZNF217 ZNF37A ZNF468 ZNF503 ZNF524 ZNF576 ZNF593 ZNF605 ZNF618 ZNF706 ZNF770 ZNF787 ZNFX1 ZPR1 ZRANB1
